Gene lists read by software from the paper's tables and supplementary files (Rummagene). Names were converted to human gene symbols, whatever the organism studied; row order is not kept.

Genes (78): PDE4D MCCC1 NYAP1 MDGA1 LIAT1 ITGA8 NAV2 PCSK9 HECW1 LIN28B DNAH7 FGF12 DNMT1 C1orf216 SPHKAP TNR N4BP2L1 JMJD1C ST8SIA1 TAF4 CYP24A1 TIGAR RPN1 LRRK1 SLC30A3 COL26A1 NDRG4 IL12RB2 CYP2E1 PRMT2 SORD AKR7A3 SEPTIN4 DCAF10 CCDC71L PRDM11 SIAH1 TBC1D30 ZNF629 BANK1 CACNA1E SIX2 CD83 CMTM3 PTGDR MAPK8IP1 FAM20A THAP3 ZC3H12C TMPRSS3 AGBL3 ARVCF RASGRF1 NPY RGMA SCIN NRL GAL G0S2 C3orf62 MOCS1 GLIS3 PLG ZFP90 DNAJB5 RHOBTB3 RAPGEF5 GADL1 ZNF396 FAM149A FGF8 INSYN2A CCM2L EXD3 GRID2 RNF141 ACOT11 KCTD17
Column: 41467_2018_5841_MOESM7_ESM.xlsx-Suppl_Data_4_placental_DMRs-Supplementary_Data_4_Human_genes_associated_with_placental_DMRs_87_total_Ref_29
Caption: Supplementary Data 4

Genes (76): BANK1 NDRG4 JMJD1C GADL1 RHOBTB3 C3orf62 DCAF10 TMPRSS3 RGMA FAM149A CYP24A1 NYAP1 PTGDR SPHKAP KCTD17 PDE4D G0S2 NRL INSYN2A TBC1D30 PRMT2 GLIS3 ZNF396 PRDM11 MDGA1 N4BP2L1 TIGAR CMTM3 DNMT1 CD83 TNR SCIN SIX2 DNAJB5 TAF4 COL26A1 FGF12 PLG CCDC71L ARVCF NPY SEPTIN4 MOCS1 RPN1 MAPK8IP1 CYP2E1 CCM2L EXD3 FAM20A NAV2 RNF141 THAP3 PCSK9 HECW1 DNAH7 LRRK1 ACOT11 RASGRF1 GAL ZFP90 GRID2 LIN28B MCCC1 IL12RB2 AGBL3 ITGA8 C1orf216 ZC3H12C SORD ZNF629 RAPGEF5 AKR7A3 SIAH1 SLC30A3 FGF8 ST8SIA1
Column: 41467_2018_5841_MOESM7_ESM.xlsx-Suppl_Data_4_placental_DMRs-Unnamed_7
Caption: Supplementary Data 4

Genes (79): GADL1 FAM20A RHOBTB3 ZNF629 SIAH1 TBC1D30 NAV2 ARVCF LIAT1 GLIS3 CCDC71L RNF141 DNAH7 N4BP2L1 SORD NPY GRID2 IL12RB2 CYP24A1 JMJD1C TIGAR CD83 RASGRF1 CMKLR2 SIX2 ACOT11 C1orf216 BANK1 FAM149A PRDM11 AGBL3 PLG RGMA ZNF396 CYP2E1 SPHKAP ZC3H12C COL26A1 CACNA1E G0S2 FGF12 THAP3 SEPTIN4 RPN1 NYAP1 TMPRSS3 LRRK1 LIN28B KCTD17 RAPGEF5 CMTM3 SCIN TAF4 NRL PDE4D DNAJB5 MDGA1 MOCS1 NDRG4 PRMT2 ZFP90 C3orf62 PTGDR DNMT1 DCAF10 INSYN2A HECW1 GAL PCSK9 AKR7A3 MAPK8IP1 MCCC1 ITGA8 TNR ST8SIA1 SLC30A3 FGF8 EXD3 CCM2L
Column: 41467_2018_5841_MOESM7_ESM.xlsx-Suppl_Data_4_placental_DMRs-Unnamed_8
Caption: Supplementary Data 4

Paper: PMC6102241
